Paper: PMC7027041
Source: Rummagene, which extracts columns of genes from supplementary tables. Genes are given as human symbols even where the study used another organism, and not in the table's order.

Column: 40104_2019_408_MOESM1_ESM.xls-Control_vs_39_oC-Gene_Names
Caption: expression differences among the three groups. Under the criteria of |fold change| (|FC|) > **1**  Additional file 1: List of significant differentially expressed genes (DEGs) along all treatments
Genes (141): GSR, PLK1, SCARB1, GSTA3, STAR, SLAIN1, WDHD1, PCSK7, HSPD1, NXN, IFI30, BMP6, HSP90AB1, MRPS10, KEAP1, AKAP8, TSEN54, HSD17B8, NFKB2, SLC9D1, MTMR2, HSP90B1, MAPRE1, CASP6, HABP4, HDGF, POLR1E, TARS2, EMILIN1, INTS10, ABCC1, FOXO3, ADO, KMT5C, GIPC1, CDK2, BCAS2, KLC2, TRAF2, MDM2, TNPO2, BAX, COQ5, PLSCR4, COPG2, CYP11A1, BAG4, HMOX1, MGARP, WBP4, NFX1, EVI5L, ATF1, NDEL1, RFC2, PIK3IP1, OXLD1, BCAR1, BCL2L12, RANBP10, ITGB1BP1, G6PC3, BCAP31, SOD1, BAZ1B, TMED7, NDE1, FLCN, SERPINB1, SLC25A19, CAT, PCNA, ATP13A1, HSPA8, TCF20, ARV1, NFYC, MAPK8IP1, CRK, GNB5, TXNDC15, PITRM1, SAFB, THAP3, INTS4, INHA, DOCK7, PUS3, RAP2A, PAQR3, TATDN3, SCO2, OPA1, BCL2L1, INHBA, DYRK1A, EDEM2, UBE2V1, PLA2G15, RPL15, TFEB, ELOVL5, CENPI, STK38, HSPA13, TRAP1, DKC1, TUBB2A, HSPA4, PPP5C, CLUH, TMBIM1, TSN, CASP3, ATG4D, U2AF1L4, FGF12, EIF2AK4, RIOX1, MRPL23, HSPA14, TMEM132A, RNF185, SOD2, HSP90AA1, IFT52, ETF1, PAICS, TRMT61A, THOC5, DDX39B, BTD, CCND2, INHBB, ZNRF2, SPSB3, ATF4, SPTAN1, HSPH1, RNF5, PRDX6

Column: 40104_2019_408_MOESM1_ESM.xls-Control_vs_40_oC-Gene_Names
Caption: expression differences among the three groups. Under the criteria of |fold change| (|FC|) > **1**  Additional file 1: List of significant differentially expressed genes (DEGs) along all treatments
Genes (301): CA5B, PRKAB1, MGAT4B, RNF5, TPX2, NFYC, ADRM1, APEX1, BNIP3L, CARS1, MYO1B, NAA10, MRPL33, ARID1B, NFKB2, FAM53C, RAC3, CNOT9, BCL2L12, RPS26, SUMF1, HRAS, ILKAP, SERF1A, FOXO3, DPM3, PRDX6, PDLIM7, WDR46, EHD4, BCAP31, BCCIP, INHBA, TYW3, ACIN1, KLHDC3, PLK1, CWC27, HSPH1, SERINC3, RPUSD3, BRD7, HECTD3, GSS, CITED2, SRSF3, SH3BP2, RAD9A, PPP4C, RNF185, COPS6, TMX4, TOMM70, ABCB10, MAPK8IP1, MIER1, OAT, SMG8, NIP7, HSPA8, IQCC, RHBDL2, PTOV1, BCL2L1, RCE1, TFCP2, KEAP1, HSD17B8, UAP1L1, GORASP2, HAT1, ANKRD54, OGG1, HSPA13, GHR, CASP6, TSC2, PYGO2, SNRNP40, XPNPEP1, BRK1, INHBB, HEATR3, DTL, TNFRSF12A, NDNF, PGM1, RFXANK, UCKL1, GSR, GBA1, DIS3L, RPRM, AAMDC, DEPDC1, TKFC, KLC2, LIG3, CAT, HDGF, PAFAH2, HSPA4, CENPI, ELAC2, SPTBN1, MRPL51, MRPL36, HMOX1, PACS2, CDK2, SFSWAP, INHA, SH2B1, RPS24, MRPS30, COG2, SAMM50, SCAP, ATXN2L, HSPD1, MRPL52, THAP11, ATG4D, LRIF1, TMBIM1, IDH3G, TSEN54, AP5S1, TNPO2, PITRM1, TMEM117, TOMM40L, ESPL1, PCNA, PCSK1N, RABGGTB, STAR, TMEM128, MRPL21, MGAT2, ATP5ME, POLR2B, PAICS, MYL6B, SERPINB1, ABCC1, VPS33A, AUP1, MTCL1, MEGF9, ZNRF2, CCNG2, MTFP1, IKBIP, MED13, EDEM2, PPP1R8, GABRB1, VMAC, BORCS8, PLA2G15, COPG2, PTGR3, C1D, GNG2, PPWD1, SCO2, PDHX, RHOQ, KREMEN1, SYS1, NELFA, RRS1, GDAP2, WIZ, ZNF771, BFAR, TRAF2, SRA1, NLE1, UAP1, GALC, ZNF639, DEDD, ATP5F1A, UBE2N, SGSM3, IFT22, TMLHE, SARS2, SEC11A, CMTR1, MICALL2, ZNF322, MRAS, BACE1, TCF3, HSP90AB1, YIF1B, CHAMP1, SLC24A5, MCC, BAG4, HOPX, ZNF711, NOP10, CCDC127, DPY30, CEP97, ALKBH1, RPA3, HSP90B1, UBA52, NUP43, SLAIN1, ANKS3, SPPL3, KRR1, EFTUD2, CTSL, POPDC3, ZNF382, PUS3, ZFYVE27, CTNNBIP1, FGF12, MRPL23, HSP90AA1, EIF3K, RPL15, POLR1E, GNPTAB, RPLP0, HDHD5, GIGYF2, BMP6, SCARB1, EMC8, IGSF8, RABGGTA, SYAP1, KIAA0408, IL17RA, CCDC97, ZBTB10, NDE1, SLCO3A1, TAX1BP3, NOP56, DNM2, COQ5, CCND2, CDK11B, APH1A, PPTC7, RPS11, ERLIN2, TTC17, CASP3, RBM18, NTAN1, KBTBD4, RAP2A, GTF2H4, KAT7, PPFIA1, HNRNPDL, MRPL15, SOD1, CYP11A1, BAX, EIF2AK1, ATP13A1, SC5D, PAPOLA, RHOC, SRPX2, QPCTL, UBL4A, KLHDC4, RNASEH2C, RSRC2, GSTA3, ATP2C1, FANCE, SLIRP, GLB1L, TTC1, PRELID1, CAPNS1, FABP3, ZNF593, DOK5, HSPA14, MAGEH1, AMACR, PREP, MAIP1, NFX1, SOD2, OSTC

Column: 40104_2019_408_MOESM1_ESM.xls-Control_vs_41_oC-GeneNames
Caption: expression differences among the three groups. Under the criteria of |fold change| (|FC|) > **1**  Additional file 1: List of significant differentially expressed genes (DEGs) along all treatments
Genes (281): CPNE1, E4F1, BNIP3L, LRIF1, EPS15L1, TPK1, INHA, PPTC7, TCF20, RANBP2, CDK2, STAR, PLK1, ZNRF2, INHBB, ALKBH5, TMX4, SDF2L1, GIPC1, ACP1, SLC25A20, SLCO3A1, BTBD1, SGCE, HSP90B1, PIK3CA, APOE, RRAS, HSD17B8, RAB35, SNX11, BMP6, PNPT1, CNOT9, TCF4, INPPL1, EIF2AK2, TMEM138, MXD4, PPA2, CASP3, G6PD, YIPF3, HSPA8, USP14, MED27, MACROH2A1, WBP4, GSR, YY1, ELOVL5, HAT1, EPDR1, AUH, PACS1, PPP1R12A, PPIH, TUBB2A, ATP13A1, CAT, KEAP1, S100A14, SH3BGR, DNTTIP1, MTMR2, DAG1, PIGN, HSPD1, NME2, DNASE1L1, DPY30, ACOT7, METTL26, BCL2L12, HSP90AB1, COX14, PARM1, PLEKHB1, NFS1, PRDX3, KAT7, AATF, PPP1R26, PEX2, MICALL2, INHBA, HDAC1, TMBIM6, GDF11, EVI5L, PCNA, FAM53C, MRPL24, TRAF2, MPC2, HSPH1, YPEL3, SMG8, NDUFV2, SCRIB, SYT11, PREP, TK1, GALC, HACL2, CCDC137, DHX30, BET1, FOXO3, PAPOLA, SPSB3, SH3BP4, HDHD5, COPG2, DEDD2, MRO, PRDX6, ZFYVE1, PECR, REXO2, TRUB1, RNASEH2C, CD82, PLEKHF1, EPAS1, TSTD1, NACC1, WDR12, THAP12, SYF2, BCL2L1, PRDX4, ACO2, ZBTB10, ARMC8, YIPF2, HECTD3, BCAP31, URGCP, NDUFS3, DCTPP1, SLAIN1, EDEM2, MTFR1L, NFATC3, AGFG1, CASP6, MPV17, HACD2, CCND2, SCYL1, TSPO, PPP1R15B, ETF1, BAX, DDB1, ADAMDEC1, IQCC, ZNF322, DNAJB11, AKAP8, EIF2AK1, TMED9, SUV39H1, NFYC, FADS2, RNF5, SMIM3, TFCP2, POLR1G, RHOA, PNRC1, SOD1, DVL2, RAD52, RANBP6, SACK1H, ORM1, BAG4, CBFB, ARV1, SLC68A1, SOD2, BSG, SARAF, HSPA13, XPNPEP1, ZDHHC1, HSPA4, UMPS, FABP3, POP7, VBP1, PPDPF, ETV6, ERI3, NTAN1, KIT, PLAAT3, OVCA2, HADH, EXOC4, PLCD3, GSTA3, NECAP1, EIF2B1, TNPO2, IFT57, BLVRA, TGIF2, HSPA14, COMMD7, PPIB, RNF185, OAT, TGDS, CREG1, SAMM50, PUS3, HSP90AA1, CREBBP, ARHGEF25, ZNF706, NR1H2, AP2A2, MRAS, NUP58, TBC1D9B, MYL6B, ABCC1, CHODL, CCDC134, MAPK8IP1, PTPRR, TUFT1, SERF1A, CYP11A1, SRF, PPP4C, ATG4D, ABRAXAS1, SYTL2, SRP68, CDC42SE1, CARS1, SCARB1, ZMAT2, PUM3, CDK16, CASP2, DAB2, IFFO1, NUP133, LZTS2, SLC25A19, SF3B4, ST3GAL3, DSN1, NFKB2, VEGFC, UBE2V1, HMGN1, KLHDC3, ELK3, RPL15, BSCL2, SNIP1, HMG20A, RXYLT1, SLC39A7, ALKBH1, EMC2, MRPL23, GDAP2, CTNNBIP1, DYNLT2B, ALKBH7, NAXE, FOS, P4HA2, HMOX1

Column: 40104_2019_408_MOESM5_ESM.docx-0-Gene
Caption: (dT) 18 primers according to the manufacturer protocols. The expression levels were checked for 1**5**  Additional file 5: Table of gene primers for RT-qPCR
Genes (16): GAPDH, BCL2L1, MAPK8IP1, CAT, HSPA13, FOXO3, BAX, KEAP1, SOD2, HMOX1, CYP11A1, CASP3, STAR, INHBA, CDK2, PCNA

Column: 40104_2019_408_MOESM3_ESM.xls-venn_result6503-Gene_names
Caption: The total of 142, **3**  Additional file 3: Commonly shared DEGs across all treatments
Genes (549): TOMM40L, CCNG2, DAG1, RHOQ, SLAIN1, HRAS, IKBIP, CCND2, MED27, PIK3CA, INTS10, FOS, ETV6, HSP90AB1, PECR, ZBTB10, DEDD, EMC8, PITRM1, SCAP, RANBP10, EPDR1, MRPL51, AP5S1, CEP97, COQ5, SARS2, TBC1D9B, PPDPF, CAT, AP2A2, CARS1, ARMC8, MIER1, C1D, WDHD1, RPA3, NAXE, CA5B, SF3B4, KEAP1, ESPL1, BMP6, SERF1A, RPS24, CLUH, KLC2, NR1H2, YY1, TSEN54, TMX4, ATF4, ETF1, TARS2, CASP3, NOP10, FLCN, SEC11A, KIAA0408, AGFG1, INTS4, COG2, CAPNS1, LIG3, INHBA, PPTC7, FABP3, KBTBD4, TCF20, PLSCR4, GSR, EPAS1, IFI30, ABCB10, PRELID1, KRR1, CNOT9, ATF1, CDK11B, TMBIM1, PDHX, PEX2, TUBB2A, AKAP8, MTCL1, FAM53C, CCDC97, IDH3G, EMILIN1, TPK1, RPUSD3, PPP1R12A, HSD17B8, PPWD1, SC5D, CHODL, UMPS, SRF, DPY30, GALC, ERI3, TMEM132A, SOD2, CDK2, ZMAT2, SYS1, PAQR3, PAPOLA, PPP5C, RNASEH2C, PCNA, TOMM70, MRPL52, GTF2H4, SLC24A5, SLC25A19, ST3GAL3, PRDX6, NDE1, NFS1, RPLP0, ACOT7, HABP4, IQCC, MRPS30, GNB5, OAT, GORASP2, DIS3L, APEX1, DOK5, ADO, HSPA4, AUP1, MEGF9, GSS, NDEL1, WBP4, ATG4D, EMC2, MAIP1, TSN, ATP5F1A, ACP1, EIF2B1, PPIH, CPNE1, TMED7, ZNF706, RCE1, ZNF593, GHR, PTOV1, NFATC3, TFCP2, PAICS, PTPRR, CRK, GIGYF2, SCARB1, ZNF639, MXD4, IFT57, PACS2, DOCK7, ALKBH1, SFSWAP, HAT1, MGARP, SOD1, FGF12, SLIRP, WIZ, PYGO2, CITED2, SH3BGR, TMBIM6, SCYL1, DYRK1A, AAMDC, EPS15L1, BLVRA, HSPA13, TRMT61A, GNPTAB, ARV1, PTGR3, SRSF3, RRS1, MRPL33, NDUFV2, YPEL3, ELK3, PCSK7, MRPL23, PRKAB1, MRPL24, CENPI, TPX2, NDNF, BSG, KLHDC4, G6PC3, SAMM50, RSRC2, POLR2B, ARID1B, SLCO3A1, ANKRD54, KMT5C, RAP2A, HADH, BACE1, RANBP6, BAX, CDC42SE1, NECAP1, NFYC, P4HA2, MRPL15, SLC39A7, RRAS, ARHGEF25, MGAT4B, TSC2, PLCD3, CREG1, NUP58, POLR1E, RHOC, THAP11, INHA, MAGEH1, ZNF711, RBM18, BSCL2, SRA1, SH3BP4, TMEM138, RPRM, HSPA8, ATP2C1, RABGGTA, TMEM117, UBL4A, DHX30, YIPF2, PPA2, CBFB, SNIP1, SARAF, PLAAT3, MTFP1, BNIP3L, NLE1, SMG8, SMIM3, HSPD1, RAD52, DYNLT2B, CWC27, HOPX, BTD, ELAC2, EVI5L, BCAR1, KAT7, CCDC134, TTC1, COMMD7, BORCS8, SYF2, VBP1, PIGN, DEPDC1, ADRM1, ALKBH5, WDR12, APOE, RFC2, TCF4, LRIF1, RAD9A, ORM1, GBA1, BCL2L12, COX14, DNASE1L1, FOXO3, PLA2G15, PGM1, MAPK8IP1, EXOC4, GABRB1, UBE2N, TGDS, NFKB2, PARM1, ZDHHC1, SLC68A1, SLC9D1, S100A14, MTMR2, PNRC1, HDHD5, HDAC1, GSTA3, TRAP1, TFEB, NXN, CASP6, TXNDC15, POP7, TSTD1, KLHDC3, DAB2, EDEM2, FADS2, DCTPP1, IGSF8, AATF, UCKL1, DNTTIP1, TSPO, RPS26, TGIF2, INPPL1, BRD7, RIOX1, UAP1, RXYLT1, EIF2AK2, CCDC127, VEGFC, TATDN3, KREMEN1, UBE2V1, BRK1, METTL26, MPV17, PLK1, FANCE, ABCC1, IFFO1, PUM3, TMEM128, MCC, URGCP, MACROH2A1, ATP13A1, HSPA14, EIF2AK1, ACO2, PUS3, KIT, RPS11, DDX39B, ELOVL5, PLEKHB1, RNF185, LZTS2, TRAF2, PPFIA1, DDB1, TMED9, CTSL, WDR46, DTL, PPP4C, TNFRSF12A, NUP43, CMTR1, REXO2, MRAS, GDF11, PIK3IP1, RHOA, NAA10, ZNF322, RNF5, OGG1, NFX1, THAP3, NUP133, BCAP31, IFT22, SRP68, USP14, RFXANK, SH3BP2, MGAT2, YIF1B, YIPF3, DEDD2, STAR, RAC3, ZNF771, SDF2L1, SUV39H1, BET1, ADAMDEC1, EIF3K, MAPRE1, ILKAP, VMAC, TK1, SAFB, HSP90B1, PRDX4, OPA1, TRUB1, POLR1G, ITGB1BP1, SPPL3, NTAN1, BTBD1, TCF3, IL17RA, OVCA2, TTC17, INHBB, DNM2, CASP2, E4F1, NDUFS3, MTFR1L, DSN1, ACIN1, ATP5ME, DKC1, HECTD3, PRDX3, MED13, SRPX2, MRO, OXLD1, HSP90AA1, TAX1BP3, ANKS3, UBA52, GLB1L, SPSB3, HDGF, QPCTL, SERINC3, AMACR, SYT11, THOC5, PCSK1N, SPTAN1, SYAP1, PPP1R8, BCAS2, TKFC, GNG2, DPM3, ZNRF2, MYL6B, CYP11A1, PPP1R26, SNX11, NME2, MPC2, SACK1H, COPG2, PPIB, PPP1R15B, APH1A, HSPH1, SUMF1, HMGN1, HACD2, MDM2, IFT52, HACL2, ZNF382, SH2B1, ERLIN2, RHBDL2, GDAP2, TMLHE, MRPS10, SGSM3, VPS33A, BAG4, PACS1, ATXN2L, DVL2, PLEKHF1, RAB35, PREP, RPL15, COPS6, STK38, ABRAXAS1, SERPINB1, MYO1B, SNRNP40, ZFYVE1, G6PD, DNAJB11, OSTC, CHAMP1, CDK16, TNPO2, HEATR3, ALKBH7, SCRIB, EIF2AK4, BCL2L1, NACC1, EFTUD2, HMG20A, NELFA, SLC25A20, MRPL36, NIP7, BAZ1B, BFAR, HNRNPDL, PAFAH2, TYW3, PDLIM7, SGCE, POPDC3, U2AF1L4, NOP56, SPTBN1, PNPT1, ZFYVE27, CREBBP, RABGGTB, THAP12, TUFT1, SYTL2, BCCIP, MICALL2, CCDC137, SCO2, MRPL21, XPNPEP1, HMOX1, RANBP2, CD82, EHD4, UAP1L1, CTNNBIP1, GIPC1, AUH
